Paper: PMC6317929
Source: Rummagene, which extracts columns of genes from supplementary tables. Genes are given as human symbols even where the study used another organism, and not in the table's order.

Column: CAS-110-209-s007.docx-0-Unnamed_0
Caption: not able to induce the EMT transcription factors in T47D cells (Figure 1F and **Table S2**)  Click here for additional data file
Genes (6): CDH1, CDH2, FN1, SNAI1, SNAI2, ZEB1
